Paper: PMC12477850
Gene lists read by software from the paper's tables and supplementary files (Rummagene). Names were converted to human gene symbols, whatever the organism studied; row order is not kept.

Column: main.nxml-Table_1-Gene
Genes (5): LPCAT3 SLC7A11 GAPDH TXNRD1 IL6
